Gene lists read by software from the paper's tables and supplementary files (Rummagene). Names were converted to human gene symbols, whatever the organism studied; row order is not kept.

Genes (1552): AAMP, ABCB7, ABCE1, ABCF1, ABCF2, ABHD12, ABHD14B, ABHD17B, ABHD2, ABL1, ABLIM1, ABR, ABTB2, ACAA2, ACAD11, ACADM, ACAT1, ACLY, ACO2, ACOT7, ACSF3, ACSL1, ACSS2, ACTB, ACTG1, ACTN2, ACTR1A, ACY1, ACYP1, ADAMTS17, ADAMTSL4, ADCK1, ADCY4, ADCY7, ADGRA3, ADGRG1, ADH5, ADPGK, ADSL, AFF1, AFF4, AFTPH, AGAP1, AGO4, AGPAT5, AHRR, AHSA1, AIMP1, AIMP2, AKAP12, AKAP7, AKAP8, AKR1A1, AKR1B1, AKR7L, ALAS1, ALDH1A3, ALDH5A1, ALDOA, AMMECR1, AMN, AMPD1, ANGPT1, ANGPT2, ANGPTL2, ANK3, ANKHD1, ANKRD10, ANKRD17, ANKRD26, ANKS3, ANTXR2, ANXA1, ANXA2, AOX1, AP1B1, AP1S1, AP3B1, APBB1, APBB3, API5, APIP, APOBEC3C, APOBEC3F, APOC4, APOOL, APPBP2, AQP3, AQP4, AQP8, ARFGAP2, ARFRP1, ARHGAP24, ARHGAP27, ARHGAP29, ARHGDIA, ARHGEF28, ARHGEF3, ARHGEF39, ARHGEF6, ARID1A, ARID4B, ARID5B, ARIH1, ARL14EP, ARL6IP4, ARMCX2, ARNT, ARPC4, ARPC5L, ASAH1, ASAP3, ASCC3, ASF1B, ASH1L, ASH2L, ASMTL, ASPM, ASXL2, ATAD1, ATF4, ATP2A1, ATP2A2, ATP2B1, ATP5F1B, ATP5MC1, ATP5MC3, ATP5MF, ATP6V0A1, ATP6V1E1, ATP6V1H, ATR, ATXN7, ATXN7L3, AUH, AURKA, AURKAIP1, AURKB, B4GALT7, B9D2, BAHD1, BAMBI, BANF1, BAP1, BBLN, BCAS1, BCAT1, BCAT2, BCL11A, BCL11B, BCL7A, BCLAF3, BCS1L, BECN1, BGN, BHLHE41, BICRA, BICRAL, BIN3, BIRC5, BLCAP, BLMH, BLOC1S6, BMP1, BMP5, BMP6, BOC, BORCS6, BORCS7, BPTF, BRD7, BRD8, BRWD1, BTG3, BUB1, BZW2, C11orf58, C11orf68, C14orf119, C1orf21, C3orf52, C4orf46, C6orf62, C6orf89, C8orf58, C8orf76, CA11, CA2, CA4, CAB39L, CACHD1, CACTIN, CADM1, CALCOCO2, CALM1, CALM2, CALM3, CAMLG, CAMP, CAMTA1, CAND1, CAP1, CAP2, CAPN6, CAPS, CAPZB, CARD11, CASK, CASP8, CBLN2, CBX1, CBX5, CBY1, CCAR2, CCDC125, CCDC25, CCDC6, CCDC8, CCDC86, CCDC90B, CCM2, CCNA2, CCNB1, CCNB2, CCND2, CCNH, CCNY, CCPG1, CCR10, CCR6, CCSER2, CD36, CD47, CD63, CD82, CD8B, CD9, CD93, CDADC1, CDC42EP5, CDC42SE1, CDC50A, CDCA4, CDH1, CDH13, CDIP1, CDK19, CDK2AP2, CDK5RAP1, CDK9, CDKN1B, CEBPB, CEBPG, CENPC, CENPL, CEP72, CERCAM, CETN3, CFB, CFL1, CH25H, CHAF1A, CHCHD6, CHD1, CHGA, CHID1, CHMP7, CHPF, CHPT1, CHRND, CHRNE, CHST10, CHSY1, CHUK, CIAO1, CIAO3, CIAPIN1, CIBAR1, CILK1, CIPC, CISD1, CISH, CIT, CKB, CKMT1A, CKMT1B, CKS2, CLDN1, CLIC4, CLIP1, CLIP2, CLNS1A, CLPTM1, CLPTM1L, CLTC, CMAS, CMC2, CMTM6, CNBP, CNKSR3, CNN2, CNOT6L, CNP, COG1, COL18A1, COL21A1, COL3A1, COL6A1, COLGALT1, COMT, COMTD1, COPS2, COQ2, COQ3, COQ6, COQ8B, COX11, COX14, COX15, COX16, COX19, COX6B1, CPE, CPEB2, CPEB4, CPNE3, CPNE6, CPSF1, CRABP1, CRBN, CRCP, CREB1, CREBBP, CREBL2, CRELD1, CRLS1, CRNKL1, CROT, CRTAP, CRY1, CSKMT, CSN2, CSRP1, CTBP2, CTCF, CTDSP2, CTHRC1, CTNNB1, CTSB, CTSV, CTTNBP2NL, CUEDC2, CXCR4, CYB561, CYB561D1, CYB5R4, CYBA, CYLD, CYP17A1, CYP3A4, DACT1, DAG1, DAP, DBN1, DBNDD2, DCAF5, DCK, DCPS, DCTN1, DCTN2, DCUN1D1, DCXR, DDA1, DDI2, DDR1, DDX24, DDX42, DDX49, DDX5, DDX6, DECR1, DEF8, DENND10, DENND1C, DENND4A, DEPP1, DHRS11, DHRS7, DHX30, DHX36, DHX8, DICER1, DLG1, DLG3, DLGAP4, DLK1, DNAJB12, DNAJC10, DNAJC19, DNAJC7, DNAJC8, DNASE1, DNM1L, DNPEP, DNTTIP1, DOLK, DPP3, DRAP1, DSTN, DTNB, DUS1L, DUSP1, DUSP23, DUSP3, DYM, DYNC1LI2, DYNC2I2, DYNLRB1, DYRK1A, DZIP1, EAF2, EBP, ECE2, ECI2, ECT2, EDEM2, EDF1, EDN1, EDNRA, EEF1A1, EEF1A2, EEF1E1, EEPD1, EFCAB14, EFEMP2, EFNB2, EFR3A, EGR3, EHMT1, EID1, EIF2B4, EIF2S1, EIF3I, EIF4E2, EIF5AL1, ELAC1, ELMO1, ELP3, EMG1, EMILIN1, ENO3, ENOPH1, ENOSF1, ENTREP3, ENY2, EPB41L3, EPB41L4B, EPS8L1, ERG, ERH, ERRFI1, ESPL1, ESR2, EVL, EXOC7, EXOSC10, EXT2, EZH1, F8, FAAP24, FAF1, FAM110D, FAM111B, FAM114A1, FAM135A, FAM76A, FAM78A, FANCE, FAT4, FBLN1, FBLN2, FBLN7, FBP2, FBXO3, FBXO38, FBXO9, FBXW7, FCER1A, FDPS, FEM1C, FEN1, FGD3, FGF18, FH, FILIP1L, FKBP7, FKBP8, FKBP9, FLNA, FLNB, FLOT2, FLT1, FLT3LG, FMNL3, FN3KRP, FNDC5, FOXC1, FOXP1, FRA10AC1, FRY, FTL, FTO, FUZ, FXN, FXR1, FYN, FYTTD1, FZD7, G6PC1, G6PD, GAA, GABARAP, GABARAPL1, GADD45A, GAK, GALNS, GALNT1, GALNT13, GALNT2, GALR3, GANAB, GAPDH, GARRE1, GATA3, GATAD2A, GATD1, GATD3, GBA1, GBP4, GCH1, GCHFR, GCOM1, GDE1, GEMIN4, GET4, GGA1, GGPS1, GHR, GID4, GINM1, GIT1, GIT2, GLIPR2, GLOD4, GMCL1, GMCL2, GMPR2, GNAI3, GNB1, GNB4, GNS, GOLGA7, GOLGB1, GOLM1, GON7, GOT1, GPBP1L1, GPC3, GPI, GPM6B, GPS1, GPS2, GPX4, GPX7, GRAMD4, GRPEL1, GSK3B, GSTA3, GSTA4, GSTO1, GSTP1, GTF2E1, GTF2IRD1, GTF3C2, GTPBP1, GTPBP3, GULP1, GYG1, GYPC, H2AZ1, HACD1, HAGH, HAUS8, HBA1, HCCS, HDAC3, HDAC5, HDGFL3, HDHD5, HDLBP, HEG1, HERC1, HGS, HGSNAT, HIF1A, HIRIP3, HK1, HLA-A, HMBS, HMGA1, HMGB1, HMGCR, HMGN1, HMGN2, HNRNPA2B1, HNRNPD, HNRNPDL, HNRNPF, HOOK1, HPGD, HSD11B1, HSD11B2, HSD17B10, HSD17B8, HSP90AB1, HSPA5, HSPA8, HSPA9, HSPB8, HSPBP1, HSPH1, HYAL2, ID2, IDH2, IDH3B, IFIH1, IFNGR1, IFNGR2, IFT46, IFT80, IGF1R, IGF2, IGFLR1, IKBKE, IL11RA, IL15, IL16, IL21R, IL27RA, IL4I1, IL4R, IL6ST, ILKAP, IMMP1L, IMMT, IMP3, INHBA, INPP1, INPP4A, INPP5A, INS, INS-IGF2, INSL3, INTS6, IPO8, IRF2BP2, IRF3, ITFG1, ITGB6, ITIH1, ITIH3, ITPK1, ITPRIP, JAGN1, JKAMP, JMJD6, JOSD1, JPT1, KARS1, KAT2B, KCNK3, KCNN3, KCTD15, KCTD5, KCTD9, KDELR2, KDM1A, KDM1B, KDM4B, KDM4C, KIAA0232, KIAA1671, KIAA2013, KIF15, KIF2A, KITLG, KLF10, KLF13, KLHL24, KLHL3, KLHL9, KLK1, KNSTRN, KNTC1, KPNA2, KRCC1, KRT80, KRT86, KRTAP12-2, KRTCAP2, KYAT1, LACTB, LAMA4, LAMC1, LAMTOR2, LAMTOR3, LAPTM5, LARS1, LAYN, LDAF1, LDB1, LEP, LEPR, LGALS1, LGALS3BP, LHCGR, LHFPL2, LIAS, LIMA1, LIMD2, LMNB1, LNP1, LNPK, LPIN2, LRP6, LRRC14, LRRN1, LRWD1, LSM1, LSM10, LSM2, LSM3, LSM4, LTBR, LTF, LTN1, LYPLA2, MADD, MAFG, MAGED1, MAGED2, MAGED4, MAGED4B, MAGI1, MAGI3, MAGOHB, MAOA, MAP1B, MAP1LC3B, MAP2K1, MAP3K20, MAP3K3, MAP7D1, MAPK12, MARCHF6, MARCKS, MARCKSL1, MAST2, MAVS, MAZ, MB, MBD3, MC1R, MCM4, MCM7, MCRS1, MCUB, MDC1, MDFIC, ME1, ME3, MED26, MED27, MED29, MEF2C, MEN1, MESD, MET, METTL13, MFAP2, MFNG, MFSD6, MGAT4B, MICOS13, MICU1, MITF, MLLT11, MLYCD, MME, MMP14, MMP23B, MND1, MOCS2, MORC3, MORN4, MOSPD1, MPC2, MPI, MPP7, MRGPRF, MRPL14, MRPL19, MRPL2, MRPL20, MRPL21, MRPL23, MRPL30, MRPL33, MRPL37, MRPL43, MRPL47, MRPL48, MRPL58, MRPS23, MRPS25, MRPS27, MRPS7, MRTFB, MSI2, MSMO1, MT1E, MT2A, MTARC2, MTCH1, MTFR1L, MTG2, MTHFD1L, MTMR1, MTMR10, MTMR14, MTPAP, MTRF1, MUS81, MX2, MYBL2, MYBPC1, MYC, MYCBP, MYF5, MYG1, MYH1, MYH4, MYL1, MYL12B, MYL6B, MYL9, MYO1B, MYO5B, MYOC, MYOD1, MYOT, N4BP2L1, N4BP2L2, NAA10, NAA30, NAA35, NAB2, NABP2, NAMPT, NANS, NBR1, NCALD, NCAPG, NCAPH, NCBP1, NCKAP1, NCOA1, NCOA4, NCSTN, NDC80, NDFIP1, NDFIP2, NDNF, NDRG3, NDUFA1, NDUFA10, NDUFA11, NDUFA12, NDUFA3, NDUFA9, NDUFAF3, NDUFB1, NDUFB6, NDUFS1, NDUFS4, NDUFS6, NDUFS7, NEB, NECAP2, NECTIN3, NEDD1, NELFB, NELFE, NEMF, NENF, NES, NET1, NFAT5, NFIB, NFKBIB, NFX1, NHERF1, NIPSNAP1, NKTR, NME1-NME2, NME2, NOL3, NOL4L, NOL8, NOMO2, NOS3, NOSTRIN, NOTCH3, NPAS2, NPDC1, NPHP1, NPHP3, NQO2, NR1D2, NR2F6, NR3C1, NR3C2, NRDC, NREP, NRM, NRP1, NSA2, NSMAF, NSMCE2, NSUN3, NT5C3A, NT5DC2, NUBP1, NUDT16L1, NUDT2, NUDT21, NUDT3, NUFIP2, NUMA1, NUP155, NUP205, NUP85, NUP98, NUS1, NUSAP1, NXF1, OARD1, OGN, OLFML1, OLFML3, ORM1, OSBPL11, OSBPL9, OSER1, OST4, OSTM1, OTUD7B, OXT, P3H2, P4HA2, PABPC1, PABPC4, PACS2, PAFAH1B3, PALD1, PALM2AKAP2, PANK4, PARL, PARP14, PARP9, PARPBP, PCBP4, PCCB, PCDH7, PCDHGA11, PCGF5, PCMTD1, PCNT, PCOLCE2, PDE3B, PDE5A, PDGFC, PDIA3, PDIA5, PDLIM3, PDLIM4, PDPN, PDXDC1, PEA15, PEAK1, PEDS1, PEDS1-UBE2V1, PEG3, PER2, PEX12, PEX2, PFKM, PGAM2, PGD, PHAF1, PHF14, PHF3, PHF6, PHF8, PHGDH, PI4KB, PIAS1, PIAS3, PICALM, PIGS, PIGU, PIGY, PIH1D1, PIP4K2A, PIP5K1A, PISD, PJA1, PKIG, PKM, PKN1, PLA2G7, PLAGL1, PLEC, PLEKHA3, PLEKHA8, PLEKHJ1, PLEKHO1, PLIN2, PLIN5, PLLP, PLOD1, PLP2, PLSCR4, PLXNB1, PM20D1, PMPCB, PNKP, POFUT2, POLDIP2, POLE3, POLR1D, POLR1E, POLR2E, POLR2H, POM121, PPA2, PPARA, PPARG, PPARGC1A, PPIF, PPIG, PPM1A, PPM1B, PPP1R10, PPP2CB, PPP2R1A, PPP2R5A, PPP2R5D, PPP3CC, PPP4C, PPP6C, PPT1, PPY, PQBP1, PRADC1, PRDM4, PRDX2, PREB, PRICKLE3, PRKAB1, PRKACA, PRKAG2, PRKAR1A, PRKCB, PRMT2IP, PRNP, PRODH, PRPF31, PRPS1, PRPSAP1, PRR5-ARHGAP8, PRTFDC1, PRXL2B, PSMB10, PSMB4, PSMD1, PSMD10, PSMD13, PSMD8, PTBP3, PTDSS2, PTGR2, PTK7, PTMA, PTN, PTPN13, PTPN2, PTPN21, PTPN7, PTPRA, PTPRG, PTTG1, PUF60, PXDC1, PXN, PYCR3, PYGO2, QKI, QSOX2, RAB10, RAB11FIP3, RAB20, RAB34, RAB35, RAB8A, RABEP2, RACK1, RAD21, RAD54L, RAI14, RALA, RALBP1, RAMP1, RASAL2, RASD2, RASSF1, RASSF2, RAVER1, RB1CC1, RBAK, RBBP5, RBBP7, RBCK1, RBFOX2, RBL2, RBM10, RBM17, RBM3, RBM45, RBMS1, RC3H2, RCBTB1, RCC1L, RCC2, RCL1, RCN1, RCN3, REEP4, RERE, REV3L, RFC2, RFC3, RFNG, RGS2, RHNO1, RHOJ, RIC8A, RIN1, RIOK1, RLIG1, RMI2, RNASE1, RNASEH1, RNF113A, RNF121, RNF126, RNF180, RNF44, RORA, RPAIN, RPL13, RPL15, RPL18, RPL22L1, RPL26, RPL26L1, RPL3, RPL36A, RPN1, RPP25L, RPS19BP1, RPS6KA5, RPS6KB1, RPSA2, RRBP1, RRP9, RTEL1, RTL5, RUFY2, RUFY3, S100A9, S100PBP, SACM1L, SAE1, SAP18, SAP30L, SART3, SAT2, SCAF11, SCAMP4, SCARF1, SCD5, SCFD2, SCHIP1, SCML2, SDC2, SEC24C, SEC24D, SEC31A, SEC61A1, SELENOH, SELENON, SELENOP, SEMA4D, SENP2, SENP6, SEPHS2, SERF1A, SERF1B, SERHL2, SERPINA1, SERPINH1, SETD2, SF3A2, SF3B4, SFT2D2, SFXN2, SGCE, SGK3, SGSM2, SGSM3, SH2B1, SH3BGRL3, SH3BP1, SH3GL1, SH3PXD2A, SHC1, SHISA2, SHMT2, SIAH1, SIGIRR, SIGMAR1, SIRAL1, SIRT3, SLAIN2, SLC11A2, SLC16A1, SLC16A3, SLC22A17, SLC25A32, SLC25A4, SLC25A6, SLC2A3, SLC2A4, SLC30A5, SLC31A2, SLC35B2, SLC35D2, SLC35F6, SLC35H1, SLC37A3, SLC39A13, SLC39A3, SLC39A6, SLC40A1, SLC4A1AP, SLC5A8, SLC66A1, SLC66A3, SLC8B1, SLCO2A1, SLCO2B1, SLCO3A1, SLIT3, SMAD1, SMAP2, SMARCA1, SMARCB1, SMC2, SMC4, SMIM14, SMIM20, SMOC2, SNAP25, SNRNP200, SNRNP25, SNRNP27, SNRNP48, SNRPB, SNRPB2, SNRPE, SOCS6, SORL1, SP110, SPAG7, SPARCL1, SPCS1, SPECC1L, SPG11, SPHK1, SPHK2, SPON1, SPP1, SPPL2A, SPRED2, SPTAN1, SPTSSB, SQOR, SRI, SRM, SRP19, SRP72, SRRT, SRSF10, SRSF2, SS18L2, SSBP2, SSBP4, SSR1, ST3GAL4, ST6GALNAC4, STAM2, STAT2, STAU1, STAU2, STIMATE, STMN1, STRIP1, STRN4, STX10, STX12, STX5, STX6, STXBP3, SUCO, SUMO3, SUOX, SUPT4H1, SWI5, SWSAP1, SYBU, SYNE2, SYNGR2, SYNM, SYTL2, TACC1, TACC2, TACC3, TADA3, TAGLN3, TASOR, TASP1, TBC1D1, TBC1D13, TBCB, TCAIM, TCEA3, TCEAL8, TCF19, TCF25, TCIM, TCP1, TDP1, TEAD1, TEC, TEK, TET2, TF, TFG, TFIP11, TFRC, TGFB2, TGFB3, TGOLN2, THAP4, THBD, THOC6, THOP1, THUMPD3, TIMM17B, TIMM21, TIMM22, TIMM8B, TIMP1, TIMP3, TINAGL1, TJP1, TLCD3A, TLE1, TM4SF1, TM9SF4, TMA7, TMC4, TMED3, TMEM126B, TMEM131, TMEM131L, TMEM168, TMEM263, TMEM45A, TMEM86A, TMEM94, TMF1, TMPO, TMSB10, TMX2, TNFAIP8, TNFRSF21, TNFRSF6B, TNIK, TNK2, TNNI2, TNNT1, TNNT3, TNS1, TOMM20, TOMM40L, TOP2B, TP53BP1, TP53I3, TP53INP1, TPI1, TPM1, TPM3, TPM4, TPSB2, TPT1, TRAF3, TRAF3IP3, TRAF4, TRAF7, TRAM1, TRANK1, TRAPPC8, TRIB1, TRIM5, TRIP6, TRMT1L, TRNT1, TROAP, TRPC4AP, TRPM7, TRPS1, TSC22D2, TSC22D3, TSEN34, TSPAN13, TSPYL4, TSTD1, TTC1, TTC19, TTC27, TTC39A, TTF2, TTLL3, TTN, TUBA1A, TUBA1B, TUBB4B, TUBB6, TUBG1, TXNDC12, TXNIP, UBAC2, UBE2C, UBE2E1, UBE2I, UBE2J1, UBIAD1, UBL4A, UBR3, UBXN4, UCN, UMPS, UNC119, UNC13D, UQCC3, UQCRB, URB2, USP13, USP15, USP32, USP34, VCAN, VDAC1, VDAC3, VEGFA, VIRMA, VMA12, VPS52, VRK1, VSIR, WAPL, WBP11, WDR26, WDR44, WDR47, WDR48, WDR75, WDR77, WNT5A, WRAP53, WWP2, XAF1, XPO4, XRN2, YIF1A, YIF1B, YTHDC1, YWHAB, YWHAE, YWHAZ, ZBTB1, ZBTB18, ZBTB38, ZBTB43, ZCCHC3, ZDHHC16, ZDHHC18, ZDHHC23, ZDHHC6, ZFAND5, ZFP36L2, ZFPL1, ZIM2, ZMYM5, ZNF106, ZNF140, ZNF148, ZNF175, ZNF281, ZNF32, ZNF335, ZNF414, ZNF444, ZNF470, ZNF512, ZNF583, ZNF644, ZSWIM3, ZWILCH, ZYG11B
Column: pone.0120956.s001.xls-Mutant-GeneSymbol
Caption: differentially expressed gene lists for Texel and Ujumqin sheep across five fetal stages, respectively (**S1**)  List of differentially expressed genes in Longissimus muscle across the five fetal stages in Texel sheep.(XLS)  Click here for additional data file

Genes (1361): AAAS, ABCB1, ABCB6, ABCE1, ABCF3, ABHD5, ABR, ABRACL, ABTB2, ACAA2, ACADM, ACADSB, ACAT1, ACIN1, ACLY, ACO1, ACO2, ACOT13, ACOT7, ACSL1, ACTG1, ACTN2, ACY1, ADAMTS17, ADAMTSL4, ADCK5, ADCY4, ADGRG1, ADGRL2, ADH5, ADI1, ADSL, AFF1, AFTPH, AGGF1, AGPAT1, AGPAT2, AGPAT5, AGPS, AHCYL1, AHRR, AIFM1, AIG1, AIMP2, AKAP12, AKAP7, AKIRIN1, ALAS1, ALDH18A1, ALDH1A3, ALDH5A1, ALDOA, ALG14, ALG3, ALG9, ALKBH4, AMACR, AMMECR1, AMN, AMPD1, ANGPT2, ANGPTL2, ANK3, ANKHD1, ANKRA2, ANKRD1, ANKRD10, ANKRD12, ANKRD40, ANTXR2, ANXA2, AOX1, AP1S1, API5, APOA1, APOBEC3B, APOBEC3C, APOBEC3F, APOE, APOM, APP, APTX, AQP2, AQP3, AQP4, ARF4, ARFIP2, ARHGAP21, ARHGAP24, ARHGAP27, ARHGAP45, ARHGEF28, ARHGEF39, ARID1A, ARIH1, ARL14EP, ARL2BP, ARL6IP5, ARMCX2, ASCC2, ASF1B, ASXL2, ATF6B, ATG101, ATG4B, ATG9A, ATP11C, ATP1A1, ATP2A1, ATP2A2, ATP5F1B, ATP5MC1, ATP5MC3, ATP5MK, ATP6AP1, ATP6AP2, ATP6V0A1, ATP6V0A2, ATP8A1, ATR, ATRAID, ATXN2, AUH, AURKA, B2M, B3GNT2, BAX, BAZ1A, BBLN, BCAT1, BCKDK, BCL11A, BCL11B, BCL2A1, BCL6, BEGAIN, BGN, BHLHE41, BICRA, BID, BIRC5, BIVM, BLCAP, BLZF1, BMI1, BMP1, BMP6, BNIP3L, BPTF, BRD3, BSDC1, BTBD10, BTF3L4, BUB1, BZW2, C12orf43, C1orf21, C1orf210, C1orf35, C1orf54, C3orf52, C5orf15, C6orf120, C7, C8orf76, C8orf82, CA11, CA2, CA4, CAB39L, CALCOCO1, CALCOCO2, CAMK2D, CAMK2G, CAMP, CAP2, CAPN1, CAPN6, CARD10, CARD11, CAVIN1, CAVIN2, CAVIN3, CBLN2, CBX3, CBX5, CC2D1B, CCDC86, CCL14, CCL15, CCN4, CCNA2, CCNB1, CCNB2, CCND2, CCND3, CCNG2, CCNH, CCR10, CD14, CD163, CD1D, CD36, CD40, CD44, CD83, CD86, CD8B, CD93, CDC37L1, CDC42EP3, CDC42SE1, CDC42SE2, CDCA4, CDH1, CDH13, CDK16, CDK2AP2, CDK5RAP1, CDKN1A, CDKN1C, CDV3, CEBPB, CENPA, CENPE, CENPL, CENPU, CENPW, CEP57L1, CEP72, CEP83, CERCAM, CFL1, CFP, CHAF1A, CHGA, CHKB, CHMP1B, CHPF, CHPT1, CHRD, CHRNE, CHST10, CHURC1, CIAO1, CIB1, CIPC, CISD1, CIT, CKMT1A, CKMT1B, CKS2, CLCN2, CLCN4, CLDN5, CLEC11A, CLEC6A, CLIP1, CLPTM1, CLTC, CMTM5, CNKSR2, CNN2, CNOT6, CNOT6L, CNP, CNPY3, COA1, COL18A1, COL1A1, COL1A2, COL21A1, COL3A1, COLGALT1, COMTD1, COQ3, COQ5, COQ8B, COX15, COX4I1, COXFA4L2, CPB2, CPE, CPEB4, CPNE1, CPNE6, CPSF1, CREB1, CREBL2, CREG1, CROT, CRTAP, CRYAA, CSDE1, CSE1L, CSN2, CSNK2B, CST6, CTHRC1, CTNNBIP1, CTSC, CTSD, CTSV, CTSZ, CUL7, CXCL10, CXCL12, CXCL16, CXCL17, CXCL2, CXXC5, CYBB, CYP17A1, CYP21A2, CYP39A1, CYSTM1, CYTH4, DAB2, DACT1, DAD1, DAP, DBN1, DBNDD2, DCAF8, DCK, DCLK1, DCN, DCXR, DDRGK1, DDX42, DDX6, DECR1, DEPP1, DESI2, DHRS7, DIAPH1, DIPK2A, DLC1, DLG1, DLGAP5, DLK1, DLL4, DMAP1, DMWD, DNAJB5, DNAJB6, DNAJC10, DNAJC19, DNLZ, DOCK1, DOCK4, DPAGT1, DPH2, DPM1, DSCC1, DSTN, DTD1, DUSP1, DUSP11, DUSP23, DVL3, DYNC2H1, DYNLT3, DYRK1B, EAF2, ECI2, EDN1, EEF1A1, EEF1A2, EEF1D, EEF1G, EFEMP1, EFEMP2, EFNA1, EFR3A, EFTUD2, EID1, EIF2B3, EIF3J, EIF3K, EIF4B, EIF4E2, EIF4ENIF1, ELMOD2, ELOVL4, EMILIN1, ENG, ENO3, ENOPH1, ENPEP, ENPP2, EPB41L3, EPHB3, EPHB4, ERI2, ESPL1, ESRP2, ETS1, ETV5, EXOSC9, EZR, F10, F8, FAM110D, FAM114A1, FAM20C, FAM216A, FAM76A, FAM78A, FAM89A, FAR2, FAT4, FBLN1, FBLN2, FBXO9, FBXW2, FBXW4, FCER1A, FCER1G, FCN1, FEM1C, FGD3, FGF18, FH, FHIT, FHL3, FHOD3, FKBP11, FKBP14, FKBP1A, FKBP5, FKBP7, FLOT2, FLT1, FLT3LG, FMOD, FN3KRP, FNDC5, FOXC1, FOXO3, FRY, FSTL1, FTH1, FTL, FUCA2, FXR1, FXR2, FXYD2, FXYD5, FYN, FYTTD1, FZD7, G3BP1, G6PD, GALNT2, GAPDH, GAS1, GATA3, GATD3, GBP2, GCH1, GCOM1, GDI2, GET4, GFAP, GGA1, GGTA1, GHR, GID4, GIMAP7, GIPC1, GLIPR2, GMIP, GNAQ, GNG11, GOLGB1, GOLM2, GON7, GOT1, GPC3, GPI, GPKOW, GPM6B, GPT2, GPX1, GPX2, GPX7, GRAMD4, GRAP, GRB2, GREM1, GRIA1, GRK5, GRM2, GRM8, GRPEL2, GSDMA, GSPT1, GSTA3, GSTO1, GTPBP3, GUCA2B, GYG1, H2AZ1, H2BC21, HACD1, HARBI1, HARS2, HAUS2, HBA1, HBB, HCCS, HCFC1R1, HDGFL3, HDHD5, HEBP2, HIF1A, HLA-A, HLA-DMA, HLA-DQB1, HLA-DRA, HLA-DRB4, HMGB1, HMGN2, HMGN3, HMMR, HNRNPA1, HNRNPDL, HOOK1, HP1BP3, HPGD, HPGDS, HR, HRH2, HSD11B1, HSD11B2, HSD17B12, HSD17B8, HSP90AA1, HSP90AB1, HSPA1A, HSPA1B, HSPA5, HSPA8, HSPA9, HSPB8, HSPE1, HYCC1, ID2, IDH2, IDH3B, IFI35, IFI6, IFIH1, IFNG, IFT20, IFT80, IGF2, IGL, IKBKE, IL12A, IL15, IL16, IL18BP, IL21R, IL4R, ILRUN, INHBA, INS, INS-IGF2, INTS6, IPO13, IPO5, IQGAP2, IREB2, IRF2BP2, ITCH, ITGB4, ITGB7, ITGBL1, ITIH1, ITIH3, ITM2C, ITPRIP, JCAD, JPT1, KANK2, KAT2B, KCNJ2, KCNK1, KCNK3, KCNN4, KCTD20, KDF1, KDR, KIAA1671, KIF2A, KIFAP3, KITLG, KLF13, KLF3, KLF9, KLHDC3, KLHL24, KLHL3, KLHL36, KLHL6, KLK1, KNSTRN, KNTC1, KPNA2, KRT72, LACTB, LAMA3, LAP3, LAPTM5, LARP1, LARS1, LAS1L, LASP1, LAYN, LDAF1, LDB1, LEP, LHFPL2, LIMA1, LIMD2, LMCD1, LMNB1, LMO2, LPIN2, LRRCC1, LRRN1, LTBP4, LUC7L3, LXN, LY6G5B, LYN, LYST, M6PR, MACF1, MAGED1, MAGED2, MAGED4, MAGED4B, MALT1, MAN1C1, MAN2A1, MANBA, MANSC1, MAP1B, MAP3K14, MAP3K20, MAP3K6, MAP4K2, MAPK12, MAPKBP1, MARCKS, MARCKSL1, MARK2, MAST2, MAVS, MAZ, MB, MBD2, MBD4, MBP, MC1R, MCCC1, MCEE, MCFD2, MCUB, ME1, MET, MFAP2, MFAP5, MFNG, MIA3, MIB1, MICAL1, MICALL1, MIER1, MIIP, MIS18BP1, MITF, MKNK2, MKRN1, MLLT11, MLYCD, MMP14, MND1, MOB2, MOCS2, MORF4L1, MOSPD1, MOSPD3, MOXD1, MPC2, MPI, MPP1, MPP7, MROH1, MRPL2, MRPL21, MRPL37, MRPL42, MRPL47, MRPL48, MRPL58, MRPS18C, MRPS2, MRPS9, MRTFB, MSANTD4, MSI2, MSMO1, MT1E, MT2A, MT3, MTCH1, MTF2, MTHFD1L, MTMR10, MTX2, MUC15, MVP, MXI1, MYBPC1, MYBPH, MYF5, MYH1, MYH4, MYL4, MYL6B, MYL9, MYO5B, MYO5C, MYOG, MYOT, NAB2, NAMPT, NAP1L1, NARF, NASP, NCALD, NCAPD2, NCAPG, NCAPH, NCOA1, NCOA4, NDC80, NDN, NDRG3, NDUFA1, NDUFA10, NDUFA11, NDUFA12, NDUFA9, NDUFAB1, NDUFB10, NDUFB11, NDUFB6, NDUFB9, NDUFS1, NDUFS6, NDUFS7, NEB, NECAP2, NECTIN2, NEO1, NES, NFAT5, NFE2L1, NFIA, NFIB, NFIL3, NHERF1, NHLRC3, NHP2, NID2, NIPSNAP1, NIT1, NKTR, NME1-NME2, NME2, NME4, NOS2, NOSTRIN, NOTCH3, NPAS2, NPDC1, NPHP1, NPM3, NPRL2, NPVF, NPY, NQO2, NR1D2, NR1H3, NR3C1, NR3C2, NR4A1, NRARP, NRDC, NRM, NSD1, NT5C1B, NTAQ1, NTN1, NTPCR, NUDT2, NUDT5, NUF2, NUP153, NUP188, NUP35, NUSAP1, NUTF2, NVL, NXF1, OARD1, OGG1, OGN, OLFML3, OMA1, ORC4, ORMDL2, OSBPL3, OSBPL9, OXSR1, OXT, P3H2, P4HA2, PABPC1, PABPC4, PAFAH1B3, PAK1IP1, PANK4, PARK7, PARP10, PARP14, PARPBP, PATZ1, PCBP4, PCCB, PCDH7, PCGF2, PCGF5, PCID2, PCMTD1, PCOLCE2, PDE5A, PDGFC, PDIA5, PDLIM3, PDLIM4, PEA15, PEDS1, PEDS1-UBE2V1, PEG10, PEG3, PFDN1, PFKM, PGAM2, PGRMC1, PHACTR4, PHETA2, PHF14, PHF6, PHF8, PHGDH, PIAS1, PIGR, PIGY, PIH1D1, PIP4K2C, PISD, PITRM1, PKIG, PKM, PKP4, PLA2G7, PLAGL1, PLBD2, PLCG1, PLD2, PLEC, PLEKHA2, PLEKHJ1, PLEKHO1, PLEKHO2, PLIN5, PLLP, PLOD1, PLOD2, PLP2, PLXNB1, PM20D1, PNN, PNPLA7, PODXL, POFUT2, PON1, PON2, PPA2, PPARA, PPARG, PPARGC1A, PPCDC, PPCS, PPIF, PPP1R16B, PPP2CA, PPP2R2B, PPP2R5A, PPP3CC, PPP4R2, PPP6C, PPP6R3, PPY, PRADC1, PREPL, PRICKLE3, PRKACB, PRKAR1A, PRKCH, PRKD2, PRKRA, PRLH, PRNP, PRR5-ARHGAP8, PRRX1, PRSS35, PRTFDC1, PSIP1, PSMA7, PSMB10, PSMD1, PSMD13, PSME2, PSMG3, PTGES2, PTK7, PTN, PTPN2, PTPRA, PTPRE, PTPRM, PTTG1, PYGM, QKI, QPCT, R3HDM2, RAB11FIP3, RAB18, RAB20, RAB30, RAB34, RAB7A, RAB8A, RABL3, RAD23A, RAD54L, RALA, RALB, RAMP1, RANBP3, RANBP6, RAPGEF1, RARRES2, RASAL3, RASGEF1A, RASL11B, RB1CC1, RBBP6, RBFOX2, RBM25, RBM5, RBP4, RCN1, RCN2, RCN3, RDH14, REEP4, RERE, REV3L, RFC2, RGS2, RGS4, RHNO1, RHOJ, RIC3, RIN1, RIN2, RMI2, RNASE1, RNF114, RNF115, RNF130, RNF139, RNF14, RNF146, RNF19A, RNF31, RNFT1, ROCK1, RORA, RPL3, RPL7L1, RPS15A, RPS24, RPS25, RPS4Y1, RRAD, RRAGC, RRAS2, RRBP1, RRP36, RSRC1, RTEL1, RTL8C, RXRA, RYBP, S100A10, S100A14, S100A9, S100B, S100G, SAC3D1, SACK1D, SCAF1, SCARB1, SCARF1, SCARF2, SCD5, SCG3, SCML2, SDC2, SDE2, SDF2, SDHA, SEC31A, SELENBP1, SELENOW, SEMA3G, SENP3, SENP6, SERF1A, SERF1B, SERPINA6, SERPINH1, SETD2, SFXN2, SFXN3, SGCE, SGK3, SH3BGRL, SH3BGRL3, SH3D19, SHISA2, SHMT2, SIGIRR, SIGLEC1, SIGLEC10, SIN3A, SIRT3, SIRT4, SLAIN2, SLC16A3, SLC16A5, SLC1A3, SLC20A2, SLC24A5, SLC25A20, SLC25A32, SLC25A4, SLC26A11, SLC2A4, SLC2A5, SLC2A8, SLC35A2, SLC35B2, SLC35D2, SLC35F5, SLC37A3, SLC39A10, SLC39A13, SLC39A6, SLC43A1, SLC5A8, SLC66A1, SLC7A5, SLC7A6OS, SLCO2A1, SLMAP, SLTM, SLX1A, SMAD2, SMAD6, SMARCA1, SMARCA5, SMARCB1, SMARCC1, SMARCD3, SMC2, SMC4, SMIM20, SMIM3, SNAP25, SND1, SNN, SNRNP27, SNRNP40, SNX10, SNX8, SON, SORBS2, SORL1, SOS2, SP140, SPARC, SPAST, SPATA7, SPG7, SPHK1, SPHK2, SPINK5, SPP1, SPPL2A, SPRY1, SPRY2, SPTAN1, SPTBN1, SQOR, SRI, SRM, SRP72, SRPK2, SRRM2, SRSF1, SRSF10, SRSF11, SRSF3, SS18, SSBP4, SSR3, SSX2IP, ST3GAL2, ST6GALNAC6, STAB1, STAG1, STAG2, STAMBPL1, STARD7, STAT6, STAU1, STIMATE, STK16, STK17A, STMN1, STN1, STX7, SUCLA2, SUCO, SUOX, SURF6, SWI5, SYBU, SYNCRIP, SYNE2, SYNGR2, SYNM, SYTL2, TAB3, TAC1, TACC3, TAGLN3, TANC2, TAPBPL, TARS2, TBC1D1, TBC1D2B, TBC1D8B, TBC1D9, TBP, TCAIM, TCEA3, TCF19, TCF4, TCOF1, TDP1, TEK, TEX30, TFDP1, TFPI2, TFRC, TGFB1I1, TGFB2, TGFB3, THAP7, THBD, THOC6, TIMELESS, TIMM23B, TIMP1, TIMP3, TINAGL1, TIPARP, TIPE1, TJP1, TLE1, TLR3, TMC6, TMCO6, TMED3, TMEM109, TMEM143, TMEM183A, TMEM204, TMEM205, TMEM216, TMEM260, TMEM42, TMEM45A, TMEM87A, TMEM9B, TMOD1, TMPO, TNF, TNFAIP8, TNFRSF6B, TNK2, TNNT1, TNNT3, TNPO3, TOMM20, TOMM70, TOR1A, TOR1AIP2, TP53BP1, TPD52, TPI1, TPM1, TPM3, TPM4, TPSB2, TPST2, TRA2A, TRA2B, TRAF3, TRAF3IP3, TRAF4, TRAK1, TRAM1, TRANK1, TRAPPC8, TREM2, TRIB1, TRIM11, TRIM29, TRIO, TRIP4, TRIP6, TRMT1L, TRPM7, TRPS1, TRPV2, TSC22D3, TSEN34, TSHZ1, TSLIG2, TSPAN13, TSPAN3, TST, TTC27, TTC3, TTC32, TTC39A, TTC9C, TTN, TUBA1A, TUBA1B, TUBA4A, TUG1, TUT4, TXN, TXNIP, TYW2, U2AF1L4, UBB, UBC, UBD, UBE2C, UBE2G2, UBR3, UGDH, UGP2, ULK1, UMPS, UNC119, UQCRB, URI1, USO1, USP13, USP14, USP15, USP38, USP5, VAC14, VCAN, VDAC1, VDAC3, VEGFA, VMA22, VPS13B, VPS4B, WDFY4, WDR26, WDR41, WDR5, WDR90, WLS, WRAP53, WWTR1, XAF1, XDH, XRN2, YAF2, YAP1, YIPF4, YTHDF3, YWHAB, YWHAZ, YY1, ZBTB38, ZBTB4, ZC3H13, ZCCHC2, ZCRB1, ZDHHC23, ZFAND5, ZFP36, ZFP36L2, ZFTRAF1, ZIM2, ZMYM1, ZNF106, ZNF215, ZNF408, ZNF512, ZNF555, ZNF581, ZNF598, ZNF711, ZNF740, ZNF813, ZNF83, ZNF852, ZNRD2, ZSWIM3, ZWILCH
Column: pone.0120956.s002.xls-wild_type-GeneSymbol
Caption: gene lists for Texel and Ujumqin sheep across five fetal stages, respectively (S1 and **S2**)  List of differentially expressed genes in Longissimus muscle across the five fetal stages in Ujumqin sheep.(XLS)  Click here for additional data file

Paper: PMC4374906
